Paper: PMC4388387 (part 3 of 3)
Gene lists read by software from the paper's tables and supplementary files (Rummagene). Names were converted to human gene symbols, whatever the organism studied; row order is not kept.

Column: pone.0122333.s005.xlsx-public_lists_of_WTG_details-Herbst_et_al_2014_2; pone.0122333.s005.xlsx-270_WTG_up-Herbst_et_al_2014_1; pone.0122333.s005.xlsx-30_WTG_up-Herbst_et_al_2014_1
Genes (260): RNF40, CLNS1A, QTRT2, TIMM13, ARHGEF3, SLC6A20, DCBLD1, MRPS25, DYNC1I1, KIRREL1, PPAT, TOP1MT, GAS7, PSG5, HHIP, HADH, LYRM1, NMNAT3, RGCC, FRMD5, GPX1, MTAP, CXCL1, PON2, CADM1, MRPL15, CHI3L1, PHB1, WDR43, DHX37, PRKD3, NASP, QTRT1, PNO1, SERTAD4, CCDC150, NADK2, DIPK2A, WDR4, WDR3, RASSF10, LYRM7, TMX4, IL17RD, NOAZFP, TIPIN, BICC1, NOB1, RGL1, TIMM9, FBXO4, TCF4, UGGT2, GART, RHBDL1, STK17B, MIPEP, RHBDF2, CHRM3, NOC3L, PDPN, IMPDH2, EVA1A, TRAP1, ARSL, CXCL2, DMAC1, TSEN2, ZHX3, SEMA3C, SLC2A8, EIF5A2, UTP15, B4GALT6, MRPL46, NDUFAF2, WDR12, NOL8, RRP15, FJX1, OXGR1, DDX21, BEAN1, PRDM1, GTF2IRD1, ZNF703, KDSR, STAMBPL1, ENPEP, TOMM20, CLCN5, ELP2, TFR2, DMRT1, ALKBH8, ZNF280C, SAMD3, METTL1, FDX2, ATP6V1C2, KLF12, NARS2, CST7, E2F5, PRMT3, PCP4, NFIX, KIAA1586, ANKRD18A, LRRC75B, KICS2, PRICKLE2, ZPR1, DDX10, TLE4, PPFIBP1, NDP, STEAP1, TMEM200A, KIT, RBBP8, DIMT1, EN2, RRS1, DLC1, WDR75, FMNL3, TMEM64, ELAVL2, GTPBP4, KCNQ5, MAD1L1, FARSB, PLK2, CRAT, PF4, USP36, ZNF593, ALOXE3, CXCL3, SLC18B1, CLOCK, CLTA, NRXN3, UST, KCNE3, NPM1, SLC43A1, ZNF704, OSBPL10, FAM171B, DCLK2, DUSP2, PIGW, TRMT13, FAM3B, ZGRF1, THNSL1, UTP18, AIMP2, IGFL2, WFDC10A, SPRY1, PUM3, HSD3B1, DDHD1, SRM, EEF2KMT, HMGA2, TBX3, EVA1C, AIRIM, DPH5, HSF2, FAM86B1, MRPS27, CTSC, PLA2G7, LRRN1, ACSM3, CISD1, ETV5, GJB6, MCCC2, NAF1, WFS1, ANKRD28, RFX5, KLK6, PRPF19, OXA1L, ASTN2, SMYD2, ABCE1, COX20, KAT2A, AHCY, DCST1, TRMT1, IMP4, NOPCHAP1, MYCN, ENTREP2, HS3ST3B1, METTL8, ZNF239, PUS7, DCAF13, UQCC5, EEF1D, AKNAD1, NPM3, NT5DC4, EIF2B3, RNF24, SETMAR, CARMIL2, MTR, LTV1, POLR1C, CXCL5, OLFML3, RNF125, SLAMF6, MRPS30, CADPS, STT3B, C1QBP, CCL20, ZNF485, FN1, SNCAIP, KCNV1, ODAM, APEX1, PCCA, CACHD1, NEK6, CAD, TRMT6, ANAPC1, GRB14, OR5I1, C6orf58, HEATR1, RRP12, RPUSD4, DOCK4, USP45, TNC, METAP1D, SLIT1, DMD, RTKN, GTF3A, B4GALNT1, STOX1, GPR137C, PTGS2, DAB2

Column: pone.0122333.s005.xlsx-public_lists_of_WTG_details-Herbst_et_al_2014_3; pone.0122333.s005.xlsx-178_WTG_down-Herbst_et_al_2014_1; pone.0122333.s005.xlsx-6_WTG_down-Herbst_et_al_2014_1
Genes (280): FAM161B, MYH14, ALDH6A1, SLC51B, IGSF9, ZCCHC2, NXPE1, PSCA, SCRN1, ATP1B3, TDP2, NECTIN4, MICAL2, MBOAT2, GAN, SLK, PWWP2B, SERTAD3, TMPRSS2, ABCC5, ATP2A3, CKB, JAK2, MSMO1, ELOVL6, EID3, SSPN, JARID2, H1-2, DDR1, ZNF185, SNX13, KCNK6, CDC50B, MPND, GLI4, EPN3, TBL1XR1, GPA33, CABLES1, DAPK2, COBL, MYD88, CALML4, INSIG1, CDS2, CERK, VAMP5, RBP4, FUT3, MX1, C6orf132, LPAR1, LMBRD1, HACD2, FOXO3, ARL2BP, ARHGAP30, SYT17, NUCB1, PHLDB3, TMEM54, ACTR2, TAOK3, PRKAR2B, HMGCS1, GNA14, ZC3HAV1, GLTP, BRAF, WNT5A, MX2, CSNK1A1, TMEM37, NPC1, RALB, GDPD3, CXCL10, IFNLR1, ZDHHC13, DNM2, NIPA1, TNFAIP8, MAN2A1, OVOL1, REPS2, ERBB2, TMEM141, CCNJL, MUC20, TMCC3, RASSF6, TWSG1, NAPA, ARPC1A, VDAC1, MINK1, CERT1, HK2, IFITM1, SGK2, ARHGAP17, GPATCH2, RAB21, RAPGEFL1, SDR16C5, ZFYVE21, CLU, RALGPS2, FA2H, H2BC9, CDX2, KCNK1, DISP2, HDAC9, G6PD, GRAMD4, SULT2B1, TMOD3, STON2, BMP2, COPA, SOCS2, BLVRA, FOXN1, MIER3, HOOK3, CXCL11, B4GALNT3, ABCG1, GRHL1, TANC2, NHSL3, OAS2, WWC1, TSPAN2, SLC44A2, CXCL16, PDE5A, NECTIN3, STOM, SCD, SCEL, GAB1, SIPA1L3, DAPP1, ST3GAL5, DDAH2, GLUL, BSG, CASZ1, RIOK3, RNASE4, WNT4, IGFL1, TC2N, DYRK2, UBXN2A, CAB39, KIAA0319, AFAP1L2, SLC52A3, NPEPPS, FEM1C, ANG, ANKIB1, RAPGEF2, CHST3, RETSAT, NAP1L5, GRHL3, NFKBIA, TMEM127, KIF16B, SLC35E1, PAGR1, CYP1B1, SKIL, P3H2, SLC4A11, CYP4F3, TJP1, PCSK9, CYBRD1, TRIM16, SECTM1, VGLL3, APH1B, RCAN3, PLEKHF2, SEMA4B, ZC3H12C, SASH1, SMAD3, CNNM4, CGN, DENND10, PPL, APOBEC3F, FBXO32, METRNL, QSOX1, CD274, ST6GALNAC2, PCK1, TUFT1, DNASE1, TSPAN15, PSAPL1, RHBDL2, LPCAT4, CMPK2, CSRP1, SCNN1G, DAPK1, ST3GAL4, FGFBP1, OCLN, RHOV, TMEM221, GCLM, EPB41L2, DDX60L, TACSTD2, TLCD2, SGCB, COL21A1, PLAAT2, SYK, EXOC2, SLC48A1, FOXP4, SMIM5, TMPRSS4, ZFAND5, PARM1, RHOBTB3, LY6G6C, GPR37, DSTN, TNFRSF21, SLC2A1, CHKA, PHTF2, SMURF1, CCL5, DOP1B, ST6GALNAC4, ZDHHC20, IKZF2, KRT4, UBE2W, KCTD5, GNAS, UPK3B, AAK1, VIPAS39, SUSD6, PLEKHG4, KPNA3, FGD4, ZDHHC7, SPINK5, ADRB2, ABHD17C, MYH10, DNAJB2, MB, DHCR24, LPCAT3, PLA2G2A, BPNT2, MAPRE3, WSB1, PRSS35, NIPAL3, GOLM1, RFFL, ZNF211, SH3PXD2A

Column: pone.0122333.s005.xlsx-public_lists_of_WTG_details-Herbst_et_al_2014_4; pone.0122333.s005.xlsx-270_WTG_up-Herbst_et_al_2014_2; pone.0122333.s005.xlsx-30_WTG_up-Herbst_et_al_2014_2
Genes (600): ARL10, ICAM2, NT5C3B, OLR1, GTPBP8, SHISA2, EML5, CCDC3, TAF1D, TMEM242, FKBP11, CDRT4, CAMSAP1, UBFD1, CCR7, C1orf116, FAM117A, METTL9, BMPR1B, CRYBA2, ZNF286A, CHST3, STRA6, GXYLT2, CRMP1, PCOLCE2, SLC7A8, H2BC3, TMEM45B, PODXL2, SLC1A3, PDE4D, MYO3B, RAB42, RPL35A, NUDT5, GAL3ST3, NKRF, RAB11FIP1, H2BC12, ZNF540, NKAIN1, RFLNB, PREPL, CRYBA4, TMEM164, RPL13A, DBH, TMEM98, LGMN, PHETA2, PTP4A3, BLVRA, SPECC1L, H2AC25, ISG20, RHOB, H4C8, H3C10, PDCD2, ITGA9, BTRC, CGREF1, GALNT18, POLRMT, PRKAB2, MEST, HMGCS2, CTR9, CTH, SIRPA, LY6G6D, ZC3H8, TKTL1, RAMAC, DEFA5, SLC27A5, CASZ1, PSTPIP2, NFXL1, MGST2, IL17D, ANK2, H2AC13, RYR1, MAGED2, UQCC6, ID2, MCTP1, CDKN1A, FOXN3, SHROOM3, MEX3B, KCNA6, GZMA, CYP2U1, MXI1, CREB3L2, FAM169A, MAP3K8, NLK, RASL11B, CLCN2, LAPTM4B, SOX7, COL4A2, UBXN8, PRF1, PDP1, MIMS1, UQCC1, KIF16B, GJB1, TRIM11, MXRA7, ADAMTS8, IGFBPL1, CEBPA, LAMC3, ASPRV1, GATA2, TLE3, PPOX, RBMXL2, SCARB1, NKD1, KLF7, ABAT, MAPDA, RAB39B, RIPK2, TENM2, MAP6, ALK, TFDP2, TRIB1, TNFRSF11B, FBXW8, PARM1, DLX3, DLL3, GORASP2, PARL, TOR1AIP2, SLC24A4, HUNK, TPD52L1, B4GALNT3, TEX19, ARNT2, FAM168B, DNMT3A, IGSF21, NTRK2, KRT23, FBXO41, CDH3, GPX5, ZNF385C, KIZ, NPW, SKAP1, RASA4, SHH, DKK1, SLC25A4, GPR155, ARHGAP8, CYP27B1, PHLPP1, PLAC1, ACVR2B, IL10, RTP3, SNAP25, PGD, GABRA3, OGDHL, GCNA, KCTD15, LHX6, RSL24D1, GJA5, SH3BP5, LMAN1, DDX31, TRPM6, OPN3, NATD1, NAP1L4, PRR9, SOX12, PROX1, DNAJC12, H2AC15, NOA1, MTNR1A, SFN, NDNF, KRT5, COX16, HERC5, F10, NELL2, TMOD1, S100A3, CDX2, KRT74, RABGGTB, GNAL, SLC25A36, CHST13, PAG1, GFPT2, ASB1, ERICH1, HYOU1, HBQ1, EBF3, NIM1K, ETV3, PDLIM3, FRAS1, ARID3A, FGF20, SLC52A3, RECK, NT5DC2, RAB30, PLEKHG4B, S100A14, NTNG2, TLCD5, WIPI2, SGPL1, DFFB, PLPPR4, FILIP1L, MYO1D, PKP1, PTPRZ1, CDH6, DDX52, SLC25A51, CST4, STAU1, B3GALNT2, FGF3, INSR, AMPD3, PRUNE2, URGCP, PLEKHO1, SOX6, MUC16, NFATC3, HOXA11, PRELID3A, DACT1, CEACAM21, IRX5, JPH3, OTULINL, PRCP, CREBRF, PBX4, WNT6, CDK8, RCHY1, PGAP2, MSX2, HBE1, PARP11, PALM3, MPZL3, DDHD2, ISM2, HIBADH, KDM7A, C12orf76, CACUL1, ZAP70, FAM81A, GPR107, PRSS2, CDC50B, LGR6, BAG1, MAPT, MAP3K3, RUNX1, NXF1, NLRP11, RUFY3, LMO2, NDUFAF5, CDKL3, TRMT10C, TEX15, SCNN1B, ASS1, EIF4B, RWDD4, GZMB, GNL1, RALBP1, SLC17A9, DOCK11, ZMAT5, IRAG1, PRAC2, DYRK4, PLEKHF1, TRIM27, CHN1, PAGE5, ANO4, SCARB2, DLX2, H2AC6, TREML4, N4BP2, CALU, SAP18, RPL37, UGCG, LSMEM1, HOXC5, TMEM33, TSPAN12, PPP1R9A, CKMT2, PDZRN3, LYPD1, HEYL, NOTUM, WNT5B, VMO1, DBP, PMP22, EDN3, APOC1, DNAJC18, PHYKPL, WLS, SLC16A2, PEMT, CD33, MAFB, TPPP3, MED23, POU6F2, RBM20, SPIDR, JMY, H1-6, HLA-DQB1, NXPH3, NAT16, WNT11, GID4, ZNF22, RASL10B, HSPA12A, GPR157, CXCR4, GPD1L, KIAA1958, SLC30A2, P2RX5, EPB41L5, KCTD2, ZDHHC22, ABCB4, SPTB, LIX1, ZRANB1, SNX25, SHOC1, WASF3, LCOR, NOD2, KIF1A, GNPNAT1, VAT1L, CHST11, SOBP, PDHX, TWSG1, CABP5, ZNF114, STK17A, HTRA1, KDELR2, FZD10, RPS28, RIPOR2, KIF5C, ZNF519, ADGRG2, ACP1, TMEM72, KLRG2, CDK7, ZNF143, FOXQ1, EIF2B4, GNAI1, TM9SF4, RBM19, MGAT4A, HYAL1, ATP6V0B, ACSL6, TREM2, POR, SP6, ATP8B2, IFI27, ZCCHC18, MTSS1, NEK11, MAP3K7CL, GPCPD1, CHRNA3, MAT2B, NR4A1, ULK4, MT3, QSOX1, WDR72, RSU1, MAF, ECSIT, COX19, RETREG1, CEP112, UNC5CL, FUT4, MRNIP, PLEK, ZKSCAN2, DIPK1B, DCUN1D2, PSG4, TBCE, C16orf46, LMF1, TLR2, HOXD9, EPB41L4B, ZSCAN5A, BAMBI, TMEM185B, SOCS1, MPP7, CRACR2A, SERPINB2, KANK4, GREB1L, REM2, ZNF74, APOE, PHKA1, RHOQ, L3MBTL1, FOXF2, KITLG, FSD1, PKIG, ABLIM1, CD8B, FUT1, TRIM33, ZNF853, USP49, RBP1, NSUN5, TTLL7, HDHD2, ARHGAP17, EEF1A2, VEPH1, PAM, SGCD, GNG2, KRT71, TPRG1L, FAM53C, SIRT4, CLEC16A, BCAS4, QPCT, PRSS50, EIF3J, PAX5, MDK, PDCD4, PCSK5, ZHX1, SERPINI1, TXNIP, CDK15, ATP6V0A2, ANKRD37, SLC46A1, KREMEN2, CNBD2, H2BC9, THEMIS, DEF8, ST6GALNAC6, MRAS, RPL28, H2AC14, MPZL2, PDE3B, CEMIP2, PRSS3, ADM, RILPL1, YRDC, BRMS1L, WBP1L, CDC20B, LARGE2, FOXA3, MAFG, ABCC8, CCR3, H2BC12L, AKIRIN2, RBP7, NT5C3A, ASIC1, NTM, LGALSL, CEBPZ, KL, H2BC11, MFSD2A, NKD2, TNFRSF9, ZNF521, TMEM132A, PSG1, MTURN, FAT1, NUP58, GPER1, EFNB3, TIMM22, IMMP2L, POLR1D, CEBPD, NUDT4, PACC1, PLTP, MYH7B, TTC29, HEY2, ELL2, RASGEF1A, MFAP2, RPP40, C9orf85, H2BC5, TSPYL2, NPNT, VLDLR, CELF5, HERC6, ASPSCR1, N4BP2L2, GTF3C4, TLL2, SLC1A2, KDM5B, SINHCAF, SLC30A3, SLC13A3, C3orf52, HNRNPLL, CRABP1, PVALB, DCHS1, ACSS1, IGF1, TMEM52B, LTO1, MCRIP2, C11orf58, UGDH, RAB11FIP2, OR2B6, MUCL1, SMIM11, CKAP4, OXR1, CCDC40

Column: pone.0122333.s005.xlsx-public_lists_of_WTG_details-Herbst_et_al_2014_5; pone.0122333.s005.xlsx-178_WTG_down-Herbst_et_al_2014_2; pone.0122333.s005.xlsx-6_WTG_down-Herbst_et_al_2014_2
Genes (864): PABIR1, HAUS5, SERTAD2, CRY1, CCHCR1, SLC20A1, TMED10, STK10, KIF6, DENND4C, ENO2, GSDMD, ZFYVE19, GJC1, RBM12B, OSR1, MBD4, RARRES2, PABIR2, NAGA, TCF19, MPRIP, DENND6A, RRP7A, HAUS4, KCMF1, SEMA6B, MFF, TYMS, GALNT10, C4orf46, ABHD11, NDE1, ZNF827, DCLK1, PTPRS, ETV1, ZW10, OMA1, CAPRIN1, AGTRAP, TSNARE1, IRF2BPL, PRADC1, SNX8, ZNF234, CST6, CCNB1, CLGN, UNK, MIOS, TAP2, FADD, UBE2E3, ME3, PIR, HLA-G, ETV6, YEATS4, RASSF10, AKAP12, TGOLN2, L1CAM, KCNN4, PLPP2, DEPDC1B, NF2, TNFSF9, LHFPL6, CDCP1, MTRES1, TFCP2, MPHOSPH9, FNBP1, ZNF532, CELSR1, SLC26A2, SERPINE1, PDE12, PHACTR3, MCM8, TMEM131, SAXO6, MORC4, RNF34, MYEF2, HELZ, IKBIP, DGUOK, SOX4, PLIN3, MAPKAP1, ITGA6, PLAGL2, POP5, DHFR, ATAD2, EPS15, ACVR1, HECTD2, UNC13D, FGF13, ARAP3, RPS6KA2, LY96, DLC1, ACACB, SH3GLB2, PRIM1, ANO1, AURKB, RAD23A, ZNF101, TMEM218, TGFBI, MOSMO, BCAN, ACSL5, INPP5F, CENPK, DCBLD2, FOXF1, TMT1B, KDM2A, SNRPE, PDGFC, RACGAP1, DMAC2L, ZNF708, HLA-F, CNTRL, SPIN4, FOXL1, CAMKMT, HLA-B, B3GALT5, SHMT1, AGFG2, SPARC, CCDC61, IL1RAP, PRIMPOL, MACF1, TMTC4, UBASH3B, DDHD1, ITGB1, PLGRKT, SVIP, DOK7, EPS8, VMP1, COX7A2L, SORL1, IER2, RB1, TES, UBE3B, SCAPER, LAPTM5, IMPACT, KIAA1755, MMD, HIVEP3, XIAP, SSBP2, SULF2, KMT2A, CST5, CENPE, THAP5, TRDMT1, APOBEC3C, HR, NGFR, LRP2, CIMIP2C, HSCB, ANKRD28, CARD8, NEK6, OLFML2A, SYNJ1, FANCA, SERPINA5, IRAK2, RCOR3, DIXDC1, ABTB3, SLC16A4, SESTD1, STC2, PRR13, WDR73, KLHL27, PTAR1, FAR1, L3MBTL3, WDR12, MGME1, CLIP1, PSMB9, ERO1A, SLC25A37, PADI1, ITGB8, ZNF675, TRIM13, COL13A1, FIGNL1, TNC, MTIF3, EGFR, LPCAT2, BOD1, BAIAP2, CMPK1, NEURL1B, ELOB, ASB3, ACTN1, NDC80, NAPRT, COL1A1, RHOU, NFS1, NBEAL2, BORCS8, EPS15L1, DNAJB6, ZNF738, EPB41L4A, HJURP, TALDO1, PLXNA1, ANKRD10, GTSE1, MGST1, CENPA, NCAM1, ZNF700, BTBD3, DTWD1, TNFAIP2, PCTP, WFDC3, CLMN, EFNA5, CDKN2C, LYPD6, RASSF5, AMIGO2, EPHA4, SPICE1, CLCC1, TK1, HLA-C, SDC3, BLZF1, SIK3, GCHFR, SKA2, SLC25A18, LOXL2, CA9, TGFBR3, LIN54, SPRYD4, ATP2B4, BICRAL, FRMD8, F13A1, MARCHF3, IGFBP7, CLN6, NR2F2, MAPK8, P2RY2, ZFYVE28, PRIM2, SHOX2, AKAP10, SEC11A, SYT12, DENND5B, CCDC6, CEP55, TGFB2, SLC5A3, CDIN1, ZNF395, OXTR, MIA, CD70, KDSR, RAB27A, PRP4K, RSRC1, RDH5, ATPAF2, KIF23, CMC1, MEAK7, TNFRSF1A, PFKFB4, FBXO4, BNIP3L, FN1, IL20RA, PC, EMSY, GTF2A1, MYBL1, NFATC2IP, STMN3, THOC5, GMFG, APOBEC3G, GGCX, UPF3A, TMEM158, NOS1AP, CMTM6, CALHM3, PARP4, SLC25A30, GAS2L1, NAA50, CALHM2, TBC1D4, MICALL1, FRYL, TIMP3, DPYSL2, ARHGEF12, RPS6KA5, DHX30, TXNRD2, FGD6, CLIP2, ATP13A3, RPE, CEP63, FGFR1, SFT2D2, TMBIM4, MSRA, MAPK13, ARPC1B, HP1BP3, BLOC1S1, ZBTB38, JCAD, BMI1, SOAT1, PLAU, IDH3G, FHL1, ARHGEF9, LOXL4, FPGT, CLIP4, RBSN, SMCHD1, EMP3, TRPV2, TIMP2, TUBG2, TMPO, HMGB1, METTL23, MAGI2, F8, KIF4A, MITD1, FOXP1, MN1, KMT2C, GALNT12, TLR4, JKAMP, ECT2, WSB2, ENOSF1, FZD1, FOXC1, NPAS2, STAT2, PHLDB1, NT5DC1, ERGIC2, SPAG5, NR3C1, RIMKLB, CIB1, PCLAF, DONSON, BID, APAF1, TH, MLH1, DCAF10, PPP1R7, EXOC5, BBLN, C3, LGALS8, KRIT1, VAMP4, SLCO4A1, AGAP1, PPP2R5C, SYTL1, HMGN3, PDK4, ILDR2, RBL1, ZNF557, GPRASP2, ABHD12, TMX4, HMCES, MMP19, IL15, PIAS3, CCDC71L, DNM3, ZC3H6, STN1, SEC14L4, E2F7, ATP6V1D, MPG, EPG5, SNX24, NGLY1, GTF2F2, KLF10, KAT2B, VRK3, RIBC2, RCCD1, ELFN2, TMEM107, SYNM, POC1B, PSME1, CNN3, SUPT20H, PLA2G7, TOX2, RIPK4, CYBC1, GLT8D1, SNX21, ANGPTL4, DNAJC22, RPH3AL, EEF2K, PGAP6, SH3TC2, PDSS2, SLC16A6, MYO5B, OSBPL3, ZNF488, SLC37A3, BICC1, FUT8, NMT2, MICB, CUL2, SLC47A1, ZNF518A, DNMBP, MID1, TIRAP, LY6E, TEP1, ATXN7L1, MINDY2, RIPK1, MEGF10, BARD1, DGAT2, CHEK1, PAX6, TXNDC9, LYPD6B, SLC9A8, ZNF492, MRPL18, NME7, CD109, FIBCD1, RRM2, SOCS3, KLK6, S100A13, SYNJ2, KMT2E, MTFR2, ERRFI1, ARHGAP18, COQ3, ZNF502, CNOT9, SH2B3, ZNRF1, ADA, MANSC1, DRAXIN, NOAZFP, TRIM21, FGD5, ZNF697, NRIP1, IFT80, MAMLD1, SHC1, GAS2L3, NME3, ZNF792, COL6A1, MIA2, IGFBP3, VANGL1, ASXL2, SAV1, H2AZ2, CDIPT, PLEKHH1, TPM2, HMGB3, GIGYF2, PITPNA, PKM, C1GALT1C1, XRCC4, PAX8, HSPA2, HNRNPH3, PHLDA1, SMARCA1, HSD3B1, FCHSD1, SPRY1, CREB1, LIMCH1, ZNF92, DBNL, PRR7, CD58, MKI67, TAF10, PPP2R5A, AKIP1, F2R, SGO1, PCDHGA3, TCFL5, PRR11, HELLS, ZNF641, RCAN1, CNIH3, SFR1, PRNP, UBE2D3, INVS, KNSTRN, TMEM255B, IKBKG, KIF18B, CARMIL1, MAP3K4, THUMPD1, ALKBH6, ISCA2, CUX1, TUG1, ARMCX5, HMG20B, CDC42EP4, DLG5, GKAP1, HMMR, TPST1, SALL4, PALS1, KNL1, MELTF, SLC15A4, SFRP5, PIMREG, ROR1, LIF, ACYP1, PNPLA3, ENC1, ERAP1, ALOX5AP, DDB2, CLDN1, KLF13, KIF14, AMDHD2, GPAA1, IGF1R, EEF1AKMT2, APPBP2, ACTR3C, CARD19, COX5B, TGM2, SEC61A1, RTP4, GDE1, JADE1, ARHGAP26, BPGM, NF1, KRABD4, RAC2, RLBP1, SLC36A1, NXPE3, SYTL4, NIBAN1, ZBTB18, ELF4, PCDH1, JUN, SGK1, POPDC3, NOG, KATNAL1, TFPT, CLSTN2, VIM, UQCRC2, FZD7, GPC4, CLDN11, APOBEC3B, C16orf54, GPALPP1, ATP1A1, KIF20A, SPNS2, PLPP3, UBE2L6, TM4SF1, NFX1, FBXO2, ANKRD9, S100A5, MED6, KPNA4, TMT1A, PPP2CA, DOCK5, SYT13, BICD1, UTRN, NFIB, SLC38A6, SCD5, HLA-A, VPS13C, NNT, KDM1B, LTBP3, WDR54, CCNA2, ZBED11, EED, CORO6, FCMR, GALNT11, SEMA4D, IL15RA, CENPM, KIF15, GRK5, MELK, AP3B2, SLC9A6, PSMB10, NPC2, MBNL2, UACA, LIPG, SSBP3, SHB, NFYB, RXRA, PCNX4, DNAH3, UGGT2, MED31, SAMD4A, CENPF, ARRB1, LSM14A, SNTB2, C18orf54, SMAD2, DNTTIP1, PPP1CB, CEP70, ALG10, LFNG, MAGI1, COL7A1, ALDH16A1, PREP, SIN3B, SRSF4, HERC3, PTPRE, SMUG1, ESYT2, GAS6, GTF2IRD2, LIMD1, GCA, HPS3, PRKCE, TRIM32, PTPRN2, ASAP1, IFIH1, HMGN5, PPP1R3E, FLAD1, CD22, VPS29, ABHD13, CSRNP1, SLC22A4, NBEA, SPAG1, STAMBPL1, ATP8B3, MLYCD, C8orf33, CBR3, FBXO6, ACAD9, MSANTD3, CHMP4A, LETM2, KRT13, NHLRC2, DNAJC21, SCLT1, NT5DC4, PIK3C2B, UBE2C, PLP2, TMEM209, CARD10, ACTR1B, NUSAP1, CENPI, NUF2, AURKA, PLEKHM3, TWIST2, NMT1, RNF213, HEXB, HYCC2, ADORA2B, ABLIM3, SPAG16, VPS13A, CHAC2, LNPK, B3GLCT, ZNF223, C5orf63, PRDX5, PHC2, AKT3, GOT1, ARID1B, F3, SAMD4B, EPHB3, NUMB, MYO15B, ELK3, NSD2, FBLN1, CANT1, SHCBP1, SLC6A6, PRKX, NFU1, CCDC15, APBB2, STYXL1, CDCA3, CX3CL1, PSD4, ATP1B1, MVB12A, TAPBP, ANKRD44, PAPLN, ESYT1, RAD1, CTNNAL1, BTBD19, NFATC2, MSRB3, FXYD5, ZNF318, IQGAP3, HHAT, LIMK1, PKD1L2, CNOT6, CNTNAP3, RABEP2, BBS7, ABCB9, ARHGEF40, FARP1, IKBKE, BIN1, EVA1A, MECP2, TIGD2, XRCC5, MAVS, TMPRSS3, VAPB, HPCAL1, RAPH1, ZNF260, DISP1, RPS6KA3, TOR2A, HSPB8, RMND5B, GDPD5, COMMD3, MTRF1, ZNF329, PDLIM4, UCN2, RBFOX2, KANK2, FMNL3, NBPF10, ANLN, DESI1, PAPOLA, LRP11, TFE3, ZCCHC24

Column: pone.0122333.s005.xlsx-270_WTG_up-our_study
Genes (264): GADD45G, RNF125, DRD1, DUSP4, TBC1D9, RGCC, PLCB1, GASK1B, RNF152, CCNE2, PRRX1, SERINC5, MAP2, TCF7, NEDD9, TOM1L2, SOSTDC1, SEMA3D, GRPR, KRTAP3-1, GJB6, SIPA1L2, NR2F1, SEMA3A, ARL4C, CEMIP, FAM110B, MYB, EFNB2, BOC, PGM2L1, CDH11, CABLES1, NOTUM, SEMA6A, SEMA3C, CRISPLD1, PLEKHH2, OTX1, AUNIP, RGS4, HHIP, IVNS1ABP, ARHGEF26, LRRN1, GPR137C, CLDN11, CA12, CLDN10, CDC25A, ANKRD1, NFIA, GJB2, SLC25A30, ADGRA3, SNTB1, SNCAIP, GLIS3, NFE2, FAS, PDE4D, KLF4, CXADR, PDZRN3, PRKCH, APBB2, LRRN4, NHS, LSP1, PNO1, SLC9A2, CH25H, BCOR, AMER1, LPAR1, PMAIP1, AXIN2, URB1, NAV3, ZNF703, GDF15, MRGPRD, TLL1, GUCY1A1, NHSL1, METTL8, FAM221A, SCARA3, NOG, TNFAIP8, SHC4, LGR6, PAPPA, SFN, PLCG2, EGR1, BMP4, PHLDB2, ACTBL2, KCNB1, NOP16, CACNB2, TNS4, AHR, KRTAP17-1, TCP11L1, XKRX, MEDAG, AEN, MSX2, MAMDC2, SLC27A2, KLHL4, DEPDC7, POMZP3, RRS1, MALT1, KRT23, ELAC1, KLHL42, SLC39A10, SETBP1, SOX4, B4GALT5, MFSD2A, HAS2, BHLHE40, NCKAP5, KLF5, PLEKHO1, MAB21L4, TGFB3, CMTM8, CDK5R1, ISLR2, LONRF3, PAQR8, F2RL1, LIF, MAFB, EVA1C, C15orf62, RAP2B, TFAP2C, SGPL1, HS3ST1, ROR1, SLC7A2, FAM107B, RIBC2, PCSK6, PKP2, NRIP1, ZNF704, CYP24A1, SMAD7, PSTPIP2, ELF5, KIF26B, CYP2S1, KLHL2, FLRT2, AP1S3, SPTSSA, BEND3, SMAD1, TAF1A, SLC2A3, RNF43, CCND1, LIPG, FGF9, FRMD5, SHISA2, L3MBTL3, BCL9, RUNX3, TFAP4, NDNF, TRIM48, EDAR, CXCL6, FUT8, ABTB2, IGFL4, SLC39A8, SH3BP4, SYTL5, PHLDA1, TFPI2, CCDC138, FAM171B, NKD1, ST6GAL1, PIK3C2B, SLC19A2, TMEM64, ZFX, CASTOR1, CXCL1, PTGER2, ZEB1, RUBCNL, SLF1, MGAT5, KRTAP1-5, RASSF8, WNT11, IRS1, BNC1, B3GNT2, SLC16A9, EPGN, ZNRF3, DLX5, TBC1D30, TGIF1, ZEB2, NPY2R, TAGLN3, DDIT4L, SH3RF2, MTUS1, AKAP12, FZD7, ZCCHC12, FST, PALMD, CHSY3, SLC25A19, ZNF730, PARM1, TSHZ1, GRHL3, LBH, HILPDA, KITLG, PPFIBP1, LEF1, MRM1, IRX1, AIRIM, TLE3, APCDD1, LTBP1, GPR157, FZD10, SLCO2A1, PKDCC, SGPP2, ST8SIA4, TNFRSF19, MAN1A1, CDC6, VSNL1, PRKAA2, PAX6, BMP7, FHL2, MET, PPARD, MTCL1, EPOP, LPAR6

Column: pone.0122333.s005.xlsx-270_WTG_up-Unnamed_2
Genes (14): AUNIP, NDNF, MEDAG, EVA1C, FAM221A, SPTSSA, RGCC, RUBCNL, MTCL1, KRTAP2-3, HILPDA, CEP112, KLHL42, AMER1

Column: pone.0122333.s005.xlsx-270_WTG_up-Van_der_Flier_et_al_2007_3
Genes (10): ZNRF3, MRTO4, BMP4, MYC, KITLG, SOX4, LGR5, AXIN2, ASCL2, PPIF

Column: pone.0122333.s005.xlsx-178_WTG_down-our_study
Genes (167): FZD8, FAM13A, SORBS2, ZXDA, HCAR1, DBP, CYP26B1, FHL1, PCDH8, PLEKHS1, NKX1-2, EDN2, TLR3, ACR, ADORA2A, TCP11L2, FFAR4, CLDN8, KRT16, DAPK1, B3GALT2, RPS6KA5, LMCD1, PLCD4, ITGB3, CITED2, OPRK1, DLX1, NR3C2, DLX2, GPR21, FBXO32, VASN, TSC22D3, TLR1, IGFBP5, ZNF385D, SLC25A27, AARD, OR10G9, IRX3, MAB21L1, PYY, HECW2, KCNK2, H2AJ, SCNN1G, OLFM4, SNPH, FOXI1, B3GNT7, IL12A, ADAMTS3, WNT7B, PEX11A, CLDN4, PDGFRB, RARB, ALKAL2, KDR, CYP26A1, EPHB3, GABRE, ZNF233, GLCCI1, VEGFC, FAXDC2, GAS1, CSF1, LRRTM4, PNRC1, ETS1, KMO, RASD2, UBXN10, RAP1GAP, FAT4, ZMIZ1, HLX, CYYR1, HOXC6, RASSF5, STC1, BMP2, OPRL1, STARD13, RAB9B, FGFR2, PRKCD, CYRIA, INHBB, OXT, ATOSA, BHLHE41, RARA, NPY1R, MAP3K13, SIX2, STEAP4, DDIT4, EVI2B, FIGN, ENTPD8, IL17RE, SPDEF, PPP1R3C, LRRC8C, CREBRF, HRCT1, MESP2, ANGPT1, TFCP2L1, BMF, ARMCX1, SLITRK5, SEMA6D, GCNT1, TNFAIP2, FITM1, VWDE, PIK3R3, SSBP2, G0S2, TACR1, CHST9, BARX2, VEGFA, GATA2, SLC26A2, NRG4, PTCHD1, PTGFR, BAHCC1, DEGS2, CELF5, NTN4, TNFSF10, PDGFRA, ZNF772, IGSF10, ELF3, PELI2, LMO3, KCNK12, IL7R, SPTLC3, SRPX2, DIO2, EPB41L4A, MMP13, UST, BDKRB2, GIPR, SEMA3E, IRX5, SLC15A2, KLHL38, TXNIP, C1QTNF8, TSHZ2, ZFP36L1, LIPH, OR4M1, ARHGAP28, CA2, GPR139, STON1

Column: pone.0122333.s005.xlsx-178_WTG_down-Unnamed_2
Genes (8): ATOSA, PLEKHS1, FFAR4, FAXDC2, AARD, CREBRF, HCAR1, MOK

Column: pone.0122333.s005.xlsx-30_WTG_up-our_study; pone.0122333.s002.xls-common_WTG_up_6h-Unnamed_1
Genes (30): SNCAIP, SNTB1, RGCC, IGFL4, SLC39A10, FAM171B, ROR1, MFSD2A, PTGER2, APCDD1, AXIN2, XKRX, LBH, MAB21L4, SEMA3A, LPAR1, KRTAP3-1, PPFIBP1, ZNF703, TFPI2, BMP4, NKD1, EVA1C, BMP7, RNF43, ZNRF3, CYP24A1, B3GNT2, TMEM64, DDIT4L

Column: pone.0122333.s005.xlsx-6_WTG_down-our_study; pone.0122333.s002.xls-common_WTG_down_6h-Unnamed_1
Genes (6): FBXO32, CLDN8, PPP1R3C, PCDH8, TLR1, PLEKHS1

Column: pone.0122333.s002.xls-common_WTG_up_12h-Unnamed_1
Caption: were also up-regulated in HCC38 cells after the same duration of treatment (Fig 2C, **S2 Dataset**)  Microarray data of Wnt target genes (WTG) identified in both TNBC cell lines treated with Wnt3a.(XLS)  Click here for additional data file
Genes (26): AXIN2, TMEM64, SBSPON, DDIT4L, FAM171B, ZNRF3, LPAR1, IGFL4, PCSK6, SNTB1, ZNF703, EVA1C, KRT23, BMP4, BMP7, CYP24A1, KRTAP3-1, ANKRD1, APCDD1, RNF43, FYN, NKD1, MAP2, STRA6, TFPI2, PTGER2

Column: pone.0122333.s002.xls-common_WTG_down_12h-Unnamed_1
Genes (5): FBXO32, PLEKHS1, PCDH8, PDE8B, ARHGEF6

Column: pone.0122333.s002.xls-common_WTG_up_24h-Unnamed_1
Genes (5): SNCAIP, RGCC, DDIT4L, IGFL4, CLDN11
